Gene lists read by software from the paper's tables and supplementary files (Rummagene). Names were converted to human gene symbols, whatever the organism studied; row order is not kept.

Genes (19): CD14 CD19 CD274 CD276 CD4 CD40 CD86 FAP HAVCR2 ICOSLG LAG3 LAMP1 MME PDCD1LG2 PDPN PTPRC TIA1 TNFRSF18 VTCN1
Column: 40425_2019_816_MOESM1_ESM.docx-0-Antigen
Caption: 4 °C. Fc receptors were blocked with Fc block (BD) or media supplemented with **1**  Additional file 1 Table S1: Antibodies used for flow cytometry staining of tumor single cell suspensions. Table S2: Clinicopathologic information for ovarian cancer patients whose tumor specimens were analyzed by flow cytometry or immunohistochemistry

Paper: PMC6937725
